Paper: PMC9913482
Source: Rummagene, which extracts columns of genes from supplementary tables. Genes are given as human symbols even where the study used another organism, and not in the table's order.

Column: cancers-15-00961.nxml--Gene
Caption: performed as described [18]. The primers for the gene of interest are listed in **Table 1**  Primers used in quantitative real-time PCRNHE1RAC1PAK1RAB5RAB7ARF6CDC42
Genes (6): ARF6, CDC42, PAK1, RAB5A, RAC1, SLC9A1
